Source: Rummagene, which extracts columns of genes from supplementary tables. Genes are given as human symbols even where the study used another organism, and not in the table's order.

Genes (11): CD4 CXCR4 PDPN CXCR5 PTPRC CD44 CD38 CD86 FAS CD19 PECAM1
Column: 41590_2023_1519_MOESM1_ESM.pdf-0-Antigen
Caption: B cells were diminished at the peak of the GC response in both aged (90–**1**)  Supplementary Figs. 1–9 and Tables 1–5

Paper: PMC10307630
